Paper: PMC8536464
Gene lists read by software from the paper's tables and supplementary files (Rummagene). Names were converted to human gene symbols, whatever the organism studied; row order is not kept.

Column: SCI2021-7036059.nxml--Gene
Caption: is shown as follows: Risk score = coef1∗Exp1 + coef2∗Exp2 + coef3∗Exp3 + ⋯+coefx∗Expx (**Table 2**)  Multivariate Cox regression analysis to develop a cancer stemness-related prognostic signature for colon adenocarcinomaRAB31COL6A3COL5A2CCDC80ADAM12VGLL3ECM2POSTNDPYSL3PCDH7CRISPLD2COLEC12NRP2ISLRCCDC8
Genes (15): ADAM12 CCDC8 CCDC80 COL5A2 COL6A3 COLEC12 CRISPLD2 DPYSL3 ECM2 ISLR NRP2 PCDH7 POSTN RAB31 VGLL3
